Paper: PMC3767594
Gene lists read by software from the paper's tables and supplementary files (Rummagene). Names were converted to human gene symbols, whatever the organism studied; row order is not kept.

Column: pone.0074001.s002.pdf-0-Gene_Name
Caption: along with mass spectral and quantitation data, can be found in Tables S1 and **S2**  Quantification of all proteins and peptides found to associate in the corona of each AgNP by label-free mass spectroscopy. (PDF)  Click here for additional data file
Genes (51): A1BG, A2M, ACTB, ACTG1, ACTN2, ADAMTSL1, ADIPOQ, AFP, AGT, AHSG, AMBP, ANGPT1, AP2A1, APOA1, APOA2, APOA4, APOB, APOC3, APOE, APOH, BOD1L1, C3, C4A, C5, CCDC82, CFB, CFH, CHIA, CLU, COBLL1, COL1A1, COL6A1, COMP, CST3, DST, FBLN1, FETUB, FGA, FN1, GCKR, GRIN2A, GSN, HBB, HPX, ORM1, RPS12, SCN2A, SERPINA1, SERPINA6, SERPINC1, SERPINF2

Column: pone.0074001.s002.pdf-1-SERPIND1
Genes (47): AMBP, F2, HGFAC, IGL, ITIH1, ITIH2, ITIH3, ITIH4, KALRN, KANK3, KIT, KMT2C, KNG1, KRT1, KRT10, KRT13, KRT15, KRT17, KRT6A, KRT6C, KRT7, KRT79, LLGL1, LRG1, LRP1, LRP12, LUM, MDN1, MED17, MTCL2, PAK6, PARP1, PAXIP1, PCNT, PDZD2, PLG, PPWD1, RBP4, SCARA3, SDK2, SERPINA10, SERPINA5, SERPINF1, SERPING1, TET1, TF, VNN1

Column: pone.0074001.s002.pdf-2-SERPINA3_7
Genes (20): ALB, CFAP44, CLEC3B, GC, PROS1, SERPINA7, SIGLEC1, SLC25A44, SMCHD1, SNAPC4, SPEG, SPTB, SUPT6H, THBS1, TTN, TTR, VTN, WDR37, ZNF469, ZNF638

Column: pone.0074001.s001.pdf-0-Gene_Name
Caption: of these proteins, along with mass spectral and quantitation data, can be found in **Tables S1**  Identification of all proteins found to associate in the corona of each AgNP by label-free mass spectroscopy. (PDF)  Click here for additional data file
Genes (9): FGA, FN1, KRT10, KRT17, LLGL1, PLG, SERPINA10, SERPIND1, SLC25A44

Column: pone.0074001.s001.pdf-1-Unnamed_2
Genes (12): AP2A1, COL6A1, GCKR, KRT7, LRP12, PAK6, PCNT, SERPING1, SNAPC4, SUPT6H, WDR37, ZNF638

Column: pone.0074001.s001.pdf-3-Unnamed_2
Genes (9): ACTN2, AMBP, DST, GRIN2A, ITIH1, ITIH4, SCARA3, SDK2, SERPINC1

Column: pone.0074001.s001.pdf-4-Unnamed_2
Genes (9): BOD1L1, C5, COBLL1, COMP, GSN, KALRN, KRT6C, PARP1, PDZD2

Column: pone.0074001.s001.pdf-8-Unnamed_2
Genes (6): ALB, AMBP, CST3, HBB, KNG1, SCN2A

Column: pone.0074001.s001.pdf-10-Unnamed_2
Genes (5): APOC3, APOH, CLU, SERPINA1, SERPINF2

Column: pone.0074001.s001.pdf-11-Unnamed_2
Genes (11): ACTB, ACTG1, APOA2, APOE, CFB, CFH, ITIH3, KIT, KRT15, LUM, TF

Column: pone.0074001.s001.pdf-12-Unnamed_2
Genes (5): A1BG, C3, CLEC3B, LRG1, PPWD1

Column: pone.0074001.s001.pdf-13-Unnamed_2
Genes (5): AFP, AGT, GC, ORM1, SERPINA7

Column: pone.0074001.s001.pdf-14-Unnamed_2
Genes (7): A2M, ADIPOQ, FETUB, HPX, MED17, VNN1, VTN

Column: pone.0074001.pdf-3-Gene_Name
Genes (36): ADAMTSL1, ADIPOQ, ALB, AP2A1, APOA1, C5, CCDC82, CFAP44, CHIA, CST3, GCKR, GRIN2A, HGFAC, KALRN, KMT2C, KRT17, KRT6C, LLGL1, LRP12, MDN1, MTCL2, PAXIP1, PCNT, PDZD2, PPWD1, PROS1, SCARA3, SDK2, SERPINA1, SERPINA10, SLC25A44, SMCHD1, SPEG, TET1, WDR37, ZNF469
